Paper: PMC11381635
Source: Rummagene, which extracts columns of genes from supplementary tables. Genes are given as human symbols even where the study used another organism, and not in the table's order.

Column: rmdopen-10-3.nxml-Table_2-Unnamed_0; rmdopen-10-3.nxml-Table_3-Unnamed_0; rmdopen-10-3-s001.pdf-1-Unnamed_0; rmdopen-10-3-s003.pdf-0-Unnamed_0
Genes (10): IL10, IL13, IL17A, IL18, IL4, IL6, MMP3, MPO, S100A12, S100A9

Column: rmdopen-10-3.nxml-Table_4-Baseline_predictor_candidates
Genes (12): CRP, ESR1, IL10, IL13, IL17A, IL18, IL4, IL6, MMP3, MPO, S100A12, S100A9

Column: rmdopen-10-3-s002.pdf-1-Unnamed_0
Genes (10): IL10, IL13, IL17A, IL18, IL4, IL6, MMP3, MPO, S100A1, S100A9
